Paper: PMC9035002
Gene lists read by software from the paper's tables and supplementary files (Rummagene). Names were converted to human gene symbols, whatever the organism studied; row order is not kept.

Column: 12640_2021_465_MOESM1_ESM.docx-4-Symbol
Caption: including the BMAA isomers 2,4 diaminobutyric acid (2,4-DAB) and aminoethyl glycine (AEG) (Supplemental Fig. **1**)  Supplementary file1 (DOCX 28819 KB)
Genes (35): ANP32B, COPE, DLST, DYNLL2, EEF1G, EEF2, EFTUD2, EWSR1, GANAB, GYG1, HP1BP3, KTN1, LAMP1, LIN7C, LMNB2, MDH2, OSTC, PDIA4, PLEC, PPIA, PPIB, PRDX4, PRKCSH, PTGR1, PYGB, RHOA, RPN1, RPN2, SEC13, SLC25A11, SMYD1, SNX6, SOD1, TKT, VAT1

Column: 12640_2021_465_MOESM1_ESM.docx-6-Upstream_Regulators_CTRL_vs_2_4_DAB
Caption: including the BMAA isomers 2,4 diaminobutyric acid (2,4-DAB) and aminoethyl glycine (AEG) (Supplemental Fig. **1**)  Supplementary file1 (DOCX 28819 KB)
Genes (48): ADAM12, APOA1, ARNT2, BCL2, BDNF, CRX, CTNNB1, DMD, DNMT3B, EPHB4, EPO, FAAH, FMR1, GATA4, ISL1, KAT5, KDM8, LARP1, MAF, MED13, MEF2C, MLXIPL, MUC1, MXD1, MYC, MYCN, MYOD1, NFE2L1, NFE2L2, NGFR, NOS2, PPARG, PSEN1, RICTOR, RTN4, SIM1, SMARCA4, SMTNL1, SNCA, SOX7, SRC, SREBF1, SRF, TBX5, TFAP2A, TP53RK, UBQLN2, VIP
